Paper: PMC6931135
Source: Rummagene, which extracts columns of genes from supplementary tables. Genes are given as human symbols even where the study used another organism, and not in the table's order.

Column: v1.xml-Table_2-Channel_Pump_Regulator
Genes (9): ATP2A3 ATP2B2 STIM1 CACNA1H ATP2B4 ATP2C1 ATP2C2 TRPC1 TRPM2
